Source: Rummagene, which extracts columns of genes from supplementary tables. Genes are given as human symbols even where the study used another organism, and not in the table's order.

Genes (11): ANKRD1 CCND2 CDCA7 CDKN1A CDKN2A CDKN2C E2F1 MAP1A PTTG1 RB1 TP53
Column: 10616_2025_Article_724.nxml-Table_1-Gene

Genes (1183): AAMDC AATF ABCB10 ABCC3 ABCD3 ABHD14A ABI2 ABL1 ACAT2 ACOT7 ACSF2 ACSF3 ACSL3 ACTA2 ACTC1 ADAM12 ADAM19 ADAMTS1 ADAMTS14 ADAMTS15 ADAMTS4 ADAR ADCY7 ADGRF3 ADGRG6 ADI1 AEBP1 AFAP1L1 AFMID AGA AGMAT AHDC1 AIDA AJUBA AK1 AKAP1 AKAP7 AKR1B1 AKT3 ALDH1B1 ALDH3B1 ALDH4A1 ALDOC ALG12 AMIGO2 ANAPC10 ANKEF1 ANKH ANKRD36C ANKRD40 ANKRD9 ANXA6 APIP APOBEC3C APOL3 APPL2 APRT ARHGDIA ARHGEF10 ARHGEF10L ARHGEF25 ARID5B ARL10 ARL4D ARLN ARMC1 ARMCX2 ARMCX6 ARMH4 ARPP19 ARSA ARSD ARVCF ASH1L ASIC1 ASNS ASPHD1 ASRGL1 ASS1 ATL3 ATP5F1D AVL9 AZIN2 B3GALT2 BAALC BAG1 BAIAP2L1 BAIAP3 BAX BAZ2B BBC3 BBLN BBOF1 BBS12 BBS4 BCAM BCAT2 BCL9 BCL9L BCOR BEND3 BEX4 BGN BIRC2 BIRC3 BLTP3A BLVRB BMP1 BMP2K BRI3BP BTBD8 BTG2 BZW1 C12orf56 C12orf75 C17orf107 C1QTNF5 C1orf54 C8orf33 C8orf58 C8orf82 CAB39 CACFD1 CALM1 CALR CAPN1 CAPZB CARD10 CARS1 CASC3 CASP4 CAST CBS CC2D2A CCDC106 CCDC71L CCN1 CCNG1 CCNG2 CCT6B CCT8 CD200 CD248 CD4 CD55 CD63 CD70 CD82 CD9 CDC42EP5 CDH11 CDH15 CDK5R1 CDKL1 CDKN2AIP CEBPD CEBPZ CENPV CEP78 CERK CERS2 CES1 CFAP20 CFH CGB8 CHCHD10 CHD7 CHID1 CHMP2A CHN1 CHPT1 CIB1 CISD2 CKB CLBA1 CLCN2 CLDN14 CLIC1 CLIC3 CLMB CLMP CLSTN2 CLUH CMC1 CMC2 CMTM6 CMTM7 CNBP CNIH4 CNN1 CNN2 CNOT7 CNPY2 CNTNAP1 COA3 COL11A1 COL12A1 COL16A1 COL1A1 COL1A2 COL25A1 COL3A1 COL5A1 COL5A2 COL5A3 COL6A1 COL6A2 COL6A3 COL8A2 COMT COPA COPE COPS3 COQ5 CORO1B COTL1 COX11 COX17 COXFA4 CPED1 CPM CPNE8 CPOX CPT1C CREB3L2 CRKL CRLF3 CSDC2 CSF1 CSGALNACT1 CSKMT CTF1 CTNNAL1 CTNNBL1 CTSL CTSZ CUL3 CUTA CUTC CYCS DAAM2 DACT3 DAG1 DALRD3 DAPK3 DBNL DCAF11 DCBLD1 DCDC1 DCLK3 DCN DCTN2 DCTN3 DCTPP1 DDHD2 DDIT4 DDOST DDX10 DDX21 DDX31 DECR2 DENND3 DENND6B DESI2 DGCR2 DGKZ DGUOK DHPS DHX16 DIAPH1 DIP2A DISC1 DLD DNAJA1 DNAJB5 DNAJC10 DNAJC11 DNAJC14 DNM2 DOCK4 DPCD DPH1 DPH2 DPP7 DPYSL3 DPYSL4 DRG1 DRP2 DTX3 DUSP10 DVL1 DVL3 DYNC2H1 DYNLL1 DYNLT2B DYRK1B E2F5 E2F7 EAPP EBNA1BP2 ECHS1 EDA2R EDF1 EEA1 EEF1AKMT2 EEF1B2 EEF1E1 EEF1G EEF2 EFEMP2 EFHD2 EFR3B EGF EGR1 EIF2B5 EIF2S1 EIF2S3 EIF3L EIF4A1 EIF4EBP1 EIF4ENIF1 EIF5 ELP2 EMC1 EMC10 EMC8 EMILIN1 EML1 EMP3 EN1 ENAH ENOPH1 EOGT EPHA2 EPHA3 EPOP EPRS1 ERBIN ERG28 ERGIC3 ERMARD ERMN ESD ESF1 ESM1 ESPNL ESYT1 ETFB ETNK2 ETV6 EVL EXD3 FAABTP FABP4 FAM117A FAM162A FAM180A FAM8A1 FAS FAT3 FAXDC2 FBLN2 FBXL4 FBXO10 FCF1 FDPS FDXR FERMT1 FGL2 FHL2 FHOD3 FIBIN FIS1 FJX1 FKBP10 FKBP11 FKBP1B FKBP4 FKBP7 FKBP8 FKTN FLNA FLOT2 FLRT1 FLRT3 FLYWCH2 FMNL2 FOSB FOSL1 FOXE1 FPR1 FPR3 FUCA1 FUOM FYCO1 G3BP1 G6PC3 GAA GALNS GALNT1 GALNT18 GALNT4 GAP43 GAS2L1 GATA2 GATD3 GBA1 GCAT GCFC2 GDF6 GDI2 GDPD5 GFRA1 GFUS GGCX GGT7 GHDC GIT1 GLIPR1 GLMP GLO1 GLRX3 GLRX5 GLT8D1 GLT8D2 GMPR2 GNAI1 GNAI3 GNG11 GNG7 GNPAT GNPTG GNS GPR153 GPR3 GPRC5A GPSM1 GPT2 GPX1 GPX3 GPX7 GRB10 GRHPR GRK2 GRN GSK3A GSPT1 GSTA4 GSTK1 GSTP1 GSTT2B GTF2A2 GTF3C1 GXYLT2 GYG2 H2AJ H3C10 H6PD HACD1 HACD3 HADHB HAPLN1 HAS3 HDAC6 HEATR1 HEPH HERC4 HES1 HEXIM1 HHAT HIF1A HMCES HMCN1 HOOK2 HOXC8 HPS3 HRAS HSBP1L1 HSP90AA1 HSP90AB1 HSPA12A HSPA14 HSPA8 HSPB2 HSPH1 HTATSF1 HTRA1 ICMT IDH3A IER3IP1 IFI27 IFI27L2 IFI30 IFIT3 IFITM3 IFRD1 IGF2 IGF2BP1 IGFBP4 IGSF3 IL13RA1 IL17RD IL1R1 IL7R ILRUN ING4 INHBE INO80B INPP4B IP6K2 IPO11 IPO5 IRF1 IRF2BPL ITGA8 ITGB1BP2 ITM2C ITPR3 JARID2 JDP2 JRKL JUP KALRN KAT2B KCNE4 KCTD21 KCTD9 KDM4A KIAA1217 KIRREL3 KISS1 KLHL13 KLHL24 KLHL9 KMT2C KPNA3 KPNB1 KPTN KRIT1 KTN1 LAMB1 LAMB2 LARGE1 LCA5 LCTL LDHD LDLR LDLRAD4 LDOC1 LGALS3 LGALS3BP LGALS8 LHPP LIMS4 LIPG LMAN1 LMF2 LMNA LONP1 LOXL1 LPAR6 LRATD2 LRMDA LRP5 LRRC14 LRRC4 LRRC58 LRRC59 LRRFIP1 LRSAM1 LTA4H LTBP3 LTV1 LUC7L2 LUC7L3 LUM LY6E LYPLA2 MACROH2A1 MAF MAGED1 MAGED2 MAGED4 MAGED4B MAMDC2 MAN2B1 MANEA MAP3K4 MAPK12 MAPK9 MAPKAPK2 MARK3 MAT2A MCAM MCC MCCC1 MCU MCUR1 MDFI MDM4 MEGF8 MEIS3 METRNL MFAP2 MFAP4 MGAT2 MGAT4C MGLL MICOS13 MILR1 MIMS1 MMP14 MMP16 MOB1A MOCS1 MPG MPI MPV17 MRC2 MRFAP1 MRPL18 MRPL42 MRPS10 MRPS35 MSANTD3 MSANTD3-TMEFF1 MSLN MSN MSRB2 MTCL3 MTHFD2 MTMR6 MVP MYEF2 MYL6 MYO18A MYO7B MYPN MZT1 NAA16 NABP2 NACAD NAE1 NAGK NAGLU NBPF10 NBPF19 NBPF9 NCEH1 NCF2 NDRG4 NDUFA11 NDUFA13 NDUFA6 NDUFAF4 NDUFS2 NECTIN2 NEDD4L NEFM NEK6 NFATC3 NFKB1 NID2 NIP7 NIPSNAP1 NLRX1 NME3 NMT2 NNMT NOC3L NOG NOL3 NOL7 NOP16 NOP2 NPIPA5 NPIPA7 NPPB NPR3 NQO2 NR1H2 NR3C1 NRDE2 NREP NRF1 NRG1 NRIP3 NRSN2 NRXN2 NSD3 NT5C3A NT5DC2 NTAN1 NUCB1 NUCB2 NUDT14 NUMBL NUPR1 NYNRIN OBSL1 OPN3 ORC3 OSCP1 OST4 OTUD4 OTULIN P2RY6 P3H1 P3H3 P3H4 P4HA3 P4HB PABIR2 PABPC4 PALM2AKAP2 PANK2 PAPLN PAPOLA PAPSS1 PARP12 PARP3 PBXIP1 PCCB PCDH19 PCDHGA5 PCED1B PCNP PCNT PCOLCE PCSK5 PDCD2 PDCD5 PDCL3 PDE6D PDE8A PDGFRB PDHB PDIA5 PDIA6 PDLIM2 PDLIM3 PDLIM4 PDLIM7 PDP2 PDS5A PDXP PDZD11 PDZD8 PELP1 PEPD PEX3 PFDN1 PFDN4 PGGHG PGM2 PGP PHF7 PHKA1 PHLDA3 PHPT1 PICK1 PIGK PIGL PIP4K2C PKN1 PKP1 PLEKHG2 PLEKHG5 PLIN2 PLOD3 PLPBP PLS1 PLTP PLXNB2 PMS1 PNO1 PNP PODXL POGLUT2 POLB POLR1G POLR3C POLR3K POM121 POMT2 POR POSTN POU3F3 PPA1 PPIB PPP1R26 PPP1R3F PPP2R3C PPP2R5C PPRC1 PPTC7 PRCP PRDX3 PRELID3B PRICKLE1 PRICKLE2 PRKAR1B PRKCA PRMT5 PSEN1 PSMA3 PSMA4 PSMA6 PSMB7 PSMC1 PSMC5 PSMC6 PSMD12 PSMD2 PSMD6 PSPH PTBP3 PTCD2 PTGFRN PTGS2 PTK7 PTP4A2 PTPN13 PTPN14 PTPRB PTPRJ PTPRK PTTG1IP PXDN PYCR1 PYURF R3HCC1L R3HDM1 R3HDM4 RAB4B RAB7B RAB8A RABEP2 RABGAP1 RAC1 RAD23A RAD9A RALGDS RANGAP1 RAPGEF1 RAPGEF4 RARB RASA1 RASD2 RASSF1 RAVER2 RBL2 RBM12 RBM44 RBMS1 RCAN2 RCAN3 RCN2 RCN3 RECQL REEP2 RELT RFTN1 RFTN2 RFX5 RFXANK RGL1 RGP1 RHBDL2 RHEB RHOBTB3 RHOD RIOK1 RNASET2 RNF112 RNF114 RNF150 RNF212 RNF215 RNF4 RNF5 RNH1 RNPEPL1 ROBO1 ROMO1 RPF2 RPL27 RPL27A RPL31 RPL32 RPL34 RPL37 RPL37A RPL39 RPN1 RPN2 RPS18 RPS19 RPS24 RPS6KA2 RRP15 RSL1D1 RSRP1 RTCB RTL10 S100A16 SATB1 SCAF4 SCFD2 SCPEP1 SCRN2 SDSL SEC16B SEH1L SELENOI SELENOK SEMA3B SEMA4G SEPHS2 SERPINF1 SERPINH1 SERTAD3 SF1 SF3B4 SGPL1 SGSM2 SH3D19 SH3RF2 SH3TC1 SIAE SIK1 SIMC1 SLAMF9 SLC16A2 SLC16A4 SLC16A7 SLC1A4 SLC1A5 SLC22A17 SLC22A3 SLC24A3 SLC25A19 SLC25A23 SLC26A11 SLC27A1 SLC2A12 SLC33A2 SLC35D2 SLC35E2B SLC35H1 SLC45A4 SLC52A2 SLC75A1 SLC7A11 SLC9D1 SLIT3 SLK SMARCA1 SMARCD2 SMG9 SMPD1 SMS SNTB1 SNX18 SNX30 SNX9 SOAT1 SORBS2 SORBS3 SP2 SPAG4 SPAG9 SPATS2L SPEG SPG7 SPOCD1 SPRED1 SPRTN SREK1 SRFBP1 SRPK1 SRPK3 SRSF10 SRSF4 SRSF8 SSBP2 SSR4 ST7L STARD13 STAT2 STIP1 STK24 STK25 STOM STRN STT3B STX16 SULT1A1 SUMF2 SUMO3 SUN1 SUOX SYNDIG1 SYNE2 SYNRG TAF2 TAF3 TAGLN TAGLN2 TAMM41 TATDN1 TBC1D1 TBC1D9B TBCD TCAF2 TCEAL1 TCF20 TCP11L2 TCTN1 TDRD3 TECPR1 TEP1 TES TFEB TFPI TFPI2 TFPT THADA THAP4 THBS2 THBS3 THOC7 THUMPD3 TIAM1 TIPE3 TIRAP TLE1 TLE4 TLL1 TLN1 TM2D3 TM6SF1 TMEM109 TMEM126A TMEM126B TMEM134 TMEM183A TMEM192 TMEM25 TMEM35A TMEM50A TMEM59L TMEM62 TMEM86A TMEM9 TNFRSF11A TNFRSF1A TNFRSF6B TNK2 TNPO1 TNPO3 TOMM34 TOMM40L TP53BP1 TPD52L1 TPGS2 TPM3 TPP1 TRAF5 TREX1 TRIB1 TRIB3 TRIM16 TRIM5 TRIM62 TRNAU1AP TRO TRPV4 TSLIG3B TSN TSPAN15 TSPAN2 TSPO TSR1 TSR2 TST TTC28 TTL TTLL1 TTLL7 TTYH3 TUBA1A TUBB2B TUSC3 TXN2 TXNDC12 TXNDC5 TXNRD3 UBAC2 UBB UBE2L3 UBE2N UBQLN1 UBR5 UBTD1 UBXN2B UBXN6 UCK2 UGGT1 ULBP1 ULK1 ULK2 UPF1 UQCRFS1 UROD USF2 USP10 USP12 USP24 USP33 USP39 USP7 UTP25 UTP4 VAC14 VGLL4 VIM VLDLR VPS26A VPS37D VPS53 VPS9D1 VTA1 VWA1 WASF2 WBP1L WDR43 WDR6 WDR74 WDR83OS WNT5A XBP1 XPC XPO7 XPOT YARS1 YBX1 YIF1A YIF1B YIPF2 YPEL3 YWHAE YWHAH YWHAQ YWHAZ ZBED3 ZBED6 ZBTB1 ZDHHC18 ZDHHC20 ZFHX2 ZFP36 ZFP64 ZFP91 ZFYVE1 ZFYVE28 ZMYM4 ZNF154 ZNF281 ZNF33B ZNF428 ZNF488 ZNF512B ZNF544 ZNF561 ZNF592 ZNF630 ZNF69 ZNF706 ZNF714 ZNF790 ZRANB1 ZSWIM4
Column: 10616_2025_724_MOESM3_ESM.xlsx-UniqueDEGs-Unique_DEGs_in_CD264-_MSCs_with_a_Benjamini-Hochberg_p-value_of_0_1_that_were_non-overlapping_in_Figures_3A_and_3B

Genes (31): ADAMTSL4 ANLN ARHGEF28 BHLHE41 BIRC5 CDKN2A CPE CTSC FUS GJC1 H2AZ1 HK2 IGFBP5 IL6 IQGAP3 LAMC2 MKI67 NHERF1 NMNAT2 NPTXR PCLAF PPP1R3C SERPINE2 TJP2 TK1 TLCD2 TNFRSF11B TNFRSF21 TPX2 VSIR ZNF610
Column: 10616_2025_724_MOESM3_ESM.xlsx-FullySharedDEGs-DEGs_with_a_Benjamini-Hochberg_p-value_of_0_1_that_were_shared_between_all_4_sets_of_data_in_Figure_3A_and_3B

Paper: PMC11839963
